Source: Rummagene, which extracts columns of genes from supplementary tables. Genes are given as human symbols even where the study used another organism, and not in the table's order.

Genes (7): APMAP ELFN2 GLA GSKIP STX16 TMC4 UTP3
Column: mmc3.xlsx-Gene_Overlap_Across_Studies-Unnamed_768

Genes (7): AHDC1 CCDC134 LIMS1 PARN PPM1G RNF25 TOB2
Column: mmc3.xlsx-Gene_Overlap_Across_Studies-Unnamed_769

Genes (6): ALDH5A1 NRBP1 RPS3A S100A7 ZNF611 ZNF672
Column: mmc3.xlsx-Gene_Overlap_Across_Studies-Unnamed_770

Genes (7): COG8 HMCES TIMM8A UBR7 ZKSCAN1 ZNF362 ZNF574
Column: mmc3.xlsx-Gene_Overlap_Across_Studies-Unnamed_771

Genes (7): CRYZL1 DNMT3A EPHX2 FBXO46 GPS2 HMG20A SLFN5
Column: mmc3.xlsx-Gene_Overlap_Across_Studies-Unnamed_772

Genes (6): BABAM2 BRD4 CLSTN3 CTSD FAH SPR
Column: mmc3.xlsx-Gene_Overlap_Across_Studies-Unnamed_773

Genes (6): AP3B1 FXYD3 MBD3 MFGE8 TRAP1 ZNF730
Column: mmc3.xlsx-Gene_Overlap_Across_Studies-Unnamed_774

Genes (6): ERGIC3 KNL1 LONP1 MIA2 PUDP S100A10
Column: mmc3.xlsx-Gene_Overlap_Across_Studies-Unnamed_775

Genes (6): HOMER2 KLC1 TMEM132A TSLIG2 UBE2V1 ZNHIT6
Column: mmc3.xlsx-Gene_Overlap_Across_Studies-Unnamed_776

Genes (6): AGR2 MLYCD MRPS6 NECTIN1 PFKFB1 RAP1GAP2
Column: mmc3.xlsx-Gene_Overlap_Across_Studies-Unnamed_777

Genes (6): AKAP9 CEACAM6 MYO5B SAMHD1 TTC9 ZRSR2
Column: mmc3.xlsx-Gene_Overlap_Across_Studies-Unnamed_778

Genes (6): KATNIP NKIRAS2 OXCT1 PLBD2 PLTP SAFB
Column: mmc3.xlsx-Gene_Overlap_Across_Studies-Unnamed_779

Genes (6): AKAP9 DNASE1L1 HSD17B11 NFYC TMEM192 TOLLIP
Column: mmc3.xlsx-Gene_Overlap_Across_Studies-Unnamed_780

Genes (6): C16orf89 MYO5A SAFB2 TMEM70 TRAM1 ZNF407
Column: mmc3.xlsx-Gene_Overlap_Across_Studies-Unnamed_781

Genes (6): ADAM15 DCAF11 H2BC13 TNPO3 TRIM16 UTP15
Column: mmc3.xlsx-Gene_Overlap_Across_Studies-Unnamed_782

Genes (6): ARF6 ATP6V1F AUH PEX19 ZNF32 ZNF691
Column: mmc3.xlsx-Gene_Overlap_Across_Studies-Unnamed_783

Genes (6): AP5Z1 EEIG2 NOL6 RPL37A SLC26A7 TASOR2
Column: mmc3.xlsx-Gene_Overlap_Across_Studies-Unnamed_784

Genes (6): AFG2B B3GNT2 EAF1 PITPNB RHOF TACC3
Column: mmc3.xlsx-Gene_Overlap_Across_Studies-Unnamed_785

Genes (6): APOOL CCDC154 CREBBP FKBP5 OSBPL1A WAPL
Column: mmc3.xlsx-Gene_Overlap_Across_Studies-Unnamed_786

Genes (5): HELZ2 NIT1 STX12 UBAP2 ZNG1B
Column: mmc3.xlsx-Gene_Overlap_Across_Studies-Unnamed_787

Genes (5): B3GNT8 HPF1 PHOX2B SEC13 SOD1
Column: mmc3.xlsx-Gene_Overlap_Across_Studies-Unnamed_788

Genes (5): AAR2 MRM1 PPM1L SUOX ZNF808
Column: mmc3.xlsx-Gene_Overlap_Across_Studies-Unnamed_789

Genes (5): CCDC51 FAM114A2 IDH1 LRP5 SGSH
Column: mmc3.xlsx-Gene_Overlap_Across_Studies-Unnamed_790

Genes (5): CRACR2B DOCK1 EHHADH EPB41L1 MRPL46
Column: mmc3.xlsx-Gene_Overlap_Across_Studies-Unnamed_791

Genes (5): CALU ERGIC1 ISG15 RNASEH2C SYT10
Column: mmc3.xlsx-Gene_Overlap_Across_Studies-Unnamed_792

Genes (5): ALG5 SLC9A2 TBCE VPS52 ZNF561
Column: mmc3.xlsx-Gene_Overlap_Across_Studies-Unnamed_793

Genes (5): ECE1 EIF5 GRPEL2 MBNL2 PAFAH2
Column: mmc3.xlsx-Gene_Overlap_Across_Studies-Unnamed_794

Genes (5): ATP5PB CYRIB ING2 MRPL52 TOMM70
Column: mmc3.xlsx-Gene_Overlap_Across_Studies-Unnamed_795

Genes (5): COA6 HOOK2 RNASE4 SMARCB1 TXN
Column: mmc3.xlsx-Gene_Overlap_Across_Studies-Unnamed_796

Genes (5): BRK1 HSPA6 P3H1 PCBP3 PEDS1
Column: mmc3.xlsx-Gene_Overlap_Across_Studies-Unnamed_797

Genes (5): CASP7 CDC42BPB FAM120C SHKBP1 SLC44A1
Column: mmc3.xlsx-Gene_Overlap_Across_Studies-Unnamed_798

Genes (5): DCTN3 FABP3 FAF1 GPT2 ZNF180
Column: mmc3.xlsx-Gene_Overlap_Across_Studies-Unnamed_799

Genes (5): FARP2 FASTKD2 PLEKHA1 SH3TC1 STAP2
Column: mmc3.xlsx-Gene_Overlap_Across_Studies-Unnamed_800

Genes (5): CCS COA4 RBM28 SIRAL1 TFAP2B
Column: mmc3.xlsx-Gene_Overlap_Across_Studies-Unnamed_801

Genes (5): ARHGAP35 NDUFB9 SMPDL3B VPS41 ZNF613
Column: mmc3.xlsx-Gene_Overlap_Across_Studies-Unnamed_802

Genes (5): INO80C NHLRC2 SIGIRR SND1 TFE3
Column: mmc3.xlsx-Gene_Overlap_Across_Studies-Unnamed_803

Genes (5): MGME1 MICOS13 SNRPG TATDN1 ZNF791
Column: mmc3.xlsx-Gene_Overlap_Across_Studies-Unnamed_804

Genes (5): B4GALT4 BNIP3 ENO2 KDF1 ZFAND2B
Column: mmc3.xlsx-Gene_Overlap_Across_Studies-Unnamed_805

Genes (5): ARF5 MRPL18 NPM2 NUDT16L1 PLXND1
Column: mmc3.xlsx-Gene_Overlap_Across_Studies-Unnamed_808

Genes (5): ATP5MG TMEM238 USP5 ZNF486 ZNF711
Column: mmc3.xlsx-Gene_Overlap_Across_Studies-Unnamed_809

Genes (5): EVPL NDUFAF6 RBM39 TGFB2 ZBED1
Column: mmc3.xlsx-Gene_Overlap_Across_Studies-Unnamed_810

Genes (5): ANGEL2 GLRX2 NDUFS1 NQO2 SPTBN2
Column: mmc3.xlsx-Gene_Overlap_Across_Studies-Unnamed_811

Genes (5): C12orf57 ELMOD2 GPR39 LAMA2 MAT2B
Column: mmc3.xlsx-Gene_Overlap_Across_Studies-Unnamed_812

Genes (5): DGKZ DVL1 LTBR RAB28 THOC6
Column: mmc3.xlsx-Gene_Overlap_Across_Studies-Unnamed_813

Genes (5): INTS1 LIPA NINL RHOBTB2 SLC4A1AP
Column: mmc3.xlsx-Gene_Overlap_Across_Studies-Unnamed_814

Genes (5): CTDNEP1 NAT14 NUDT16 TBC1D10A VCP
Column: mmc3.xlsx-Gene_Overlap_Across_Studies-Unnamed_815

Genes (5): PRKAG1 RBKS RPL37 TMPRSS11E USP4
Column: mmc3.xlsx-Gene_Overlap_Across_Studies-Unnamed_816

Genes (5): DYNC1H1 PEX5 TMEM184C XRN1 ZNF14
Column: mmc3.xlsx-Gene_Overlap_Across_Studies-Unnamed_817

Genes (5): ATP5PO NKIRAS2 POMT2 TSNAX USP30
Column: mmc3.xlsx-Gene_Overlap_Across_Studies-Unnamed_818

Genes (5): CPT2 NDUFA5 NFIB RNF14 SMYD2
Column: mmc3.xlsx-Gene_Overlap_Across_Studies-Unnamed_819

Genes (5): ANAPC4 ATL1 GLB1 GNB4 SRSF3
Column: mmc3.xlsx-Gene_Overlap_Across_Studies-Unnamed_820

Genes (5): APMAP BBS2 DCP2 STOML2 TDP2
Column: mmc3.xlsx-Gene_Overlap_Across_Studies-Unnamed_821

Genes (5): ABRAXAS2 CPSF4 KIFBP OGA ROMO1
Column: mmc3.xlsx-Gene_Overlap_Across_Studies-Unnamed_822

Genes (5): ATXN7L3 CHST10 NUDCD2 SLC27A2 SLC27A3
Column: mmc3.xlsx-Gene_Overlap_Across_Studies-Unnamed_823

Genes (5): ALG2 HNRNPA1L2 NFS1 P2RX4 PRELID1
Column: mmc3.xlsx-Gene_Overlap_Across_Studies-Unnamed_824

Genes (5): CPNE1 HBS1L ODR4 WIPI2 ZSCAN12
Column: mmc3.xlsx-Gene_Overlap_Across_Studies-Unnamed_825

Genes (5): ABI2 CCDC117 PPARD RAB32 VWA5A
Column: mmc3.xlsx-Gene_Overlap_Across_Studies-Unnamed_826

Genes (5): ARPC5 CYP20A1 LAMP2 SENP8 USP6NL
Column: mmc3.xlsx-Gene_Overlap_Across_Studies-Unnamed_827

Genes (5): FUCA2 MYO6 PPIL1 SLC12A4 TLK2
Column: mmc3.xlsx-Gene_Overlap_Across_Studies-Unnamed_828

Genes (5): CSTF2 EIPR1 HLA-DQB1 OSBPL8 SCAP
Column: mmc3.xlsx-Gene_Overlap_Across_Studies-Unnamed_829

Genes (5): ATG16L1 DYNLT1 NDUFA3 SCAP SRRM2
Column: mmc3.xlsx-Gene_Overlap_Across_Studies-Unnamed_830

Genes (5): IFT57 MYEF2 NCK2 PALM2AKAP2 TTC5
Column: mmc3.xlsx-Gene_Overlap_Across_Studies-Unnamed_831

Genes (5): ASAP2 MTCH1 RNF123 TECPR1 TSKU
Column: mmc3.xlsx-Gene_Overlap_Across_Studies-Unnamed_832

Genes (5): GOLPH3L LRRK2 RPL38 SNTA1 YY1
Column: mmc3.xlsx-Gene_Overlap_Across_Studies-Unnamed_833

Genes (5): AKR1D1 CEP78 HNRNPF SC5D WDR12
Column: mmc3.xlsx-Gene_Overlap_Across_Studies-Unnamed_834

Genes (5): ACAD8 FAM91A1 KDM3A MED12 SELENBP1
Column: mmc3.xlsx-Gene_Overlap_Across_Studies-Unnamed_835

Genes (5): AASS GGNBP2 GSPT2 TRIM21 TTC1
Column: mmc3.xlsx-Gene_Overlap_Across_Studies-Unnamed_836

Genes (5): KHDRBS3 PMF1 RNF113A SNX24 UHRF1
Column: mmc3.xlsx-Gene_Overlap_Across_Studies-Unnamed_837

Genes (5): CHD4 DPY30 E2F4 ICAM1 ZC3H12C
Column: mmc3.xlsx-Gene_Overlap_Across_Studies-Unnamed_838

Genes (5): CEP350 COX6C LTBP1 LYPLAL1 MYH10
Column: mmc3.xlsx-Gene_Overlap_Across_Studies-Unnamed_839

Genes (5): C2orf69 EIF6 NUBPL PSMG1 TSPAN10
Column: mmc3.xlsx-Gene_Overlap_Across_Studies-Unnamed_840

Genes (5): CRYL1 NADK2 P3H2 PLIN3 SOD3
Column: mmc3.xlsx-Gene_Overlap_Across_Studies-Unnamed_841

Genes (5): JAGN1 MTMR10 NACA VANGL1 VPS35L
Column: mmc3.xlsx-Gene_Overlap_Across_Studies-Unnamed_842

Genes (5): C1orf53 GLTP HDAC3 PEF1 PIK3R4
Column: mmc3.xlsx-Gene_Overlap_Across_Studies-Unnamed_843

Genes (5): CSNK2A1 DHCR24 ELP2 EPC2 PDPR
Column: mmc3.xlsx-Gene_Overlap_Across_Studies-Unnamed_844

Genes (5): EOGT MED20 SAMD1 SETD3 TRIM65
Column: mmc3.xlsx-Gene_Overlap_Across_Studies-Unnamed_845

Genes (5): EDEM1 OCLN PANK1 UBE2I UBLCP1
Column: mmc3.xlsx-Gene_Overlap_Across_Studies-Unnamed_846

Genes (5): BAG1 DUT IGFBP5 NARS1 NBR1
Column: mmc3.xlsx-Gene_Overlap_Across_Studies-Unnamed_847

Genes (5): DTD1 FOXRED1 MAD2L1 NOP58 ZNRF3
Column: mmc3.xlsx-Gene_Overlap_Across_Studies-Unnamed_848

Genes (5): COX20 DNHD1 GGA3 GPATCH4 VRK1
Column: mmc3.xlsx-Gene_Overlap_Across_Studies-Unnamed_849

Genes (5): HSPE1 LPIN2 NECAB3 SKIC2 TIMM23
Column: mmc3.xlsx-Gene_Overlap_Across_Studies-Unnamed_850

Genes (5): AP2A2 CASP6 FHIT LIN28B VPS53
Column: mmc3.xlsx-Gene_Overlap_Across_Studies-Unnamed_851

Genes (5): MAPK13 NAGLU PFAS SEPTIN11 ZNF329
Column: mmc3.xlsx-Gene_Overlap_Across_Studies-Unnamed_852

Genes (5): CHID1 GPCPD1 MMAB TLCD1 ZNF48
Column: mmc3.xlsx-Gene_Overlap_Across_Studies-Unnamed_853

Genes (5): CYB5R2 IMPACT PAPOLA RABGGTA ZFP36L2
Column: mmc3.xlsx-Gene_Overlap_Across_Studies-Unnamed_854

Genes (5): CTU2 ELOB HSP90AA1 MRPL3 RNF26
Column: mmc3.xlsx-Gene_Overlap_Across_Studies-Unnamed_855

Genes (5): MICOS10 POLR2L RAB36 RPL21 RTKN
Column: mmc3.xlsx-Gene_Overlap_Across_Studies-Unnamed_856

Genes (5): DEK DYNC2H1 GAPDH RBSN ZNF853
Column: mmc3.xlsx-Gene_Overlap_Across_Studies-Unnamed_857

Genes (5): CD151 DNAL1 PEX16 PLGRKT SSBP4
Column: mmc3.xlsx-Gene_Overlap_Across_Studies-Unnamed_858

Genes (5): ATAD2 C1GALT1C1 GHDC SLAIN1 TMT1A
Column: mmc3.xlsx-Gene_Overlap_Across_Studies-Unnamed_859

Genes (5): ELP5 LONP2 ROCK1 SMARCA5 TLN1
Column: mmc3.xlsx-Gene_Overlap_Across_Studies-Unnamed_860

Genes (5): CLINT1 ERLEC1 KDM4A L2HGDH OPHN1
Column: mmc3.xlsx-Gene_Overlap_Across_Studies-Unnamed_861

Genes (5): ARMCX3 CXXC1 DGLUCY NCAPD2 PON2
Column: mmc3.xlsx-Gene_Overlap_Across_Studies-Unnamed_862

Genes (5): HECTD3 LCLAT1 RBBP4 RPLP2 STXBP4
Column: mmc3.xlsx-Gene_Overlap_Across_Studies-Unnamed_863

Genes (5): ADARB1 DNAJC13 FTL LYPLA1 ZNHIT1
Column: mmc3.xlsx-Gene_Overlap_Across_Studies-Unnamed_864

Genes (5): ATRAID CHAF1A EARS2 TNFRSF10C UBR1
Column: mmc3.xlsx-Gene_Overlap_Across_Studies-Unnamed_865

Genes (5): KGD4 KLHDC10 MAX PMM1 SH3GL1
Column: mmc3.xlsx-Gene_Overlap_Across_Studies-Unnamed_866

Genes (5): CHSY1 CLIC5 RAB3D RAVER2 UBA5
Column: mmc3.xlsx-Gene_Overlap_Across_Studies-Unnamed_867

Genes (5): CARMIL1 CDC37L1 GALNT2 MSI2 NFKBIE
Column: mmc3.xlsx-Gene_Overlap_Across_Studies-Unnamed_868

Genes (5): ATP6V0A2 FKBP1A FOLR1 RPGRIP1 SMPDL3A
Column: mmc3.xlsx-Gene_Overlap_Across_Studies-Unnamed_869

Genes (5): GLO1 GPBP1 IPMK STX8 TAX1BP3
Column: mmc3.xlsx-Gene_Overlap_Across_Studies-Unnamed_870

Genes (5): APPL2 PANK4 SH3BGRL SPATS2L TRIM36
Column: mmc3.xlsx-Gene_Overlap_Across_Studies-Unnamed_871

Genes (5): ACYP2 ARHGAP18 NSFL1C SLC33A1 TRMT11
Column: mmc3.xlsx-Gene_Overlap_Across_Studies-Unnamed_872

Genes (5): B4GALT7 HINT2 NDUFB2 SULT1A1 VAMP8
Column: mmc3.xlsx-Gene_Overlap_Across_Studies-Unnamed_873

Genes (5): BCLAF3 CHCHD4 FAM3C SMARCD2 TDP1
Column: mmc3.xlsx-Gene_Overlap_Across_Studies-Unnamed_874

Genes (5): ACTA1 COX17 EXOG MSRA SH3BP5
Column: mmc3.xlsx-Gene_Overlap_Across_Studies-Unnamed_875

Genes (5): COQ5 FUCA1 GLRX5 MUC1 PLOD3
Column: mmc3.xlsx-Gene_Overlap_Across_Studies-Unnamed_876

Genes (5): AFG2B CXCR4 DENND1B MT-CO3 PPP1CB
Column: mmc3.xlsx-Gene_Overlap_Across_Studies-Unnamed_877

Genes (5): COPS2 FNIP2 GPD1L SLC25A20 TMT1B
Column: mmc3.xlsx-Gene_Overlap_Across_Studies-Unnamed_878

Genes (5): ARHGAP32 BRF1 CDV3 FCF1 SEMA3F
Column: mmc3.xlsx-Gene_Overlap_Across_Studies-Unnamed_879

Genes (5): ACSF2 GALK2 OPLAH PCDHA11 SEMA3C
Column: mmc3.xlsx-Gene_Overlap_Across_Studies-Unnamed_880

Genes (5): LAMTOR4 PRPF38A STAT2 TSPAN7 WDR43
Column: mmc3.xlsx-Gene_Overlap_Across_Studies-Unnamed_881

Genes (5): FASTKD5 GUF1 SURF4 TALDO1 ZNF121
Column: mmc3.xlsx-Gene_Overlap_Across_Studies-Unnamed_882

Genes (5): BLOC1S6 CLTA EIF4H STARD3 VASN
Column: mmc3.xlsx-Gene_Overlap_Across_Studies-Unnamed_883

Genes (5): BAK1 CARS1 F8A1 PNO1 SNRPD3
Column: mmc3.xlsx-Gene_Overlap_Across_Studies-Unnamed_884

Genes (5): ARMCX2 ATP5F1A RARS1 SRPRB TAF1
Column: mmc3.xlsx-Gene_Overlap_Across_Studies-Unnamed_885

Genes (5): DEF6 MRPL13 MTIF2 SNRPA ZNFX1
Column: mmc3.xlsx-Gene_Overlap_Across_Studies-Unnamed_886

Genes (5): C2orf68 ECI1 FNTB TRADD TSC22D1
Column: mmc3.xlsx-Gene_Overlap_Across_Studies-Unnamed_887

Genes (5): CD9 MINDY1 SIAE TUBB ZNF773
Column: mmc3.xlsx-Gene_Overlap_Across_Studies-Unnamed_888

Genes (5): ALDH9A1 DPCD NDUFB11 PCDH1 PITHD1
Column: mmc3.xlsx-Gene_Overlap_Across_Studies-Unnamed_890

Genes (5): GEMIN5 LAMB4 METTL13 SLC16A10 VPS36
Column: mmc3.xlsx-Gene_Overlap_Across_Studies-Unnamed_891

Genes (5): ATPAF2 CRLF1 MIER3 STX3 TMCO1
Column: mmc3.xlsx-Gene_Overlap_Across_Studies-Unnamed_892

Genes (5): ALKBH6 FANCI MAP2K2 MCRIP2 TMSB4X
Column: mmc3.xlsx-Gene_Overlap_Across_Studies-Unnamed_893

Genes (5): DMXL1 MTIF3 PIAS4 TRAF4 UCK2
Column: mmc3.xlsx-Gene_Overlap_Across_Studies-Unnamed_894

Genes (5): ACSF3 GRHPR LMTK2 TMC6 TMEM87B
Column: mmc3.xlsx-Gene_Overlap_Across_Studies-Unnamed_895

Genes (5): BBS7 COA1 DPH6 MAGT1 SLC25A1
Column: mmc3.xlsx-Gene_Overlap_Across_Studies-Unnamed_896

Genes (5): CHTF18 NOA1 POLR1E SVIP TMEM94
Column: mmc3.xlsx-Gene_Overlap_Across_Studies-Unnamed_897

Genes (5): CASP8 CHD5 FUNDC2 GNPAT OS9
Column: mmc3.xlsx-Gene_Overlap_Across_Studies-Unnamed_898

Genes (5): ABHD16A ABHD5 ANKS1A LARP1 VPS33B
Column: mmc3.xlsx-Gene_Overlap_Across_Studies-Unnamed_899

Genes (5): ATP5PF BSPRY DHX38 HGSNAT LSM8
Column: mmc3.xlsx-Gene_Overlap_Across_Studies-Unnamed_900

Genes (5): B2M NDUFB3 PCBD2 RAB22A TENT2
Column: mmc3.xlsx-Gene_Overlap_Across_Studies-Unnamed_901

Genes (5): BAZ2B EXOSC3 HSPA1B SFXN4 TADA2B
Column: mmc3.xlsx-Gene_Overlap_Across_Studies-Unnamed_902

Genes (5): ACTR3B AKAP8 MSLN PBDC1 PPP2CA
Column: mmc3.xlsx-Gene_Overlap_Across_Studies-Unnamed_903

Genes (5): ACYP1 CXCL17 NIF3L1 TMEM63A ZFYVE16
Column: mmc3.xlsx-Gene_Overlap_Across_Studies-Unnamed_905

Genes (5): CRBN EPS8L1 PAF1 PGP SMC5
Column: mmc3.xlsx-Gene_Overlap_Across_Studies-Unnamed_906

Genes (5): DPY19L1 EEF2 LRP10 NOL12 PRXL2B
Column: mmc3.xlsx-Gene_Overlap_Across_Studies-Unnamed_907

Genes (5): EMC10 G3BP1 PCNT PGAM1 UBAC2
Column: mmc3.xlsx-Gene_Overlap_Across_Studies-Unnamed_908

Genes (5): ATP2C2 FNIP2 NDUFV3 PCCB SLC25A19
Column: mmc3.xlsx-Gene_Overlap_Across_Studies-Unnamed_909

Genes (5): ATOX1 MAST4 PNPLA8 POLR3A SPATS2
Column: mmc3.xlsx-Gene_Overlap_Across_Studies-Unnamed_910

Genes (5): ARL8B COP1 PFDN2 RNF220 STXBP1
Column: mmc3.xlsx-Gene_Overlap_Across_Studies-Unnamed_911

Genes (5): ECSIT MIF4GD RLF RNASEH2B STAG2
Column: mmc3.xlsx-Gene_Overlap_Across_Studies-Unnamed_912

Genes (5): CAPZA2 CCDC93 DNAJA4 PTMS SLC2A8
Column: mmc3.xlsx-Gene_Overlap_Across_Studies-Unnamed_913

Genes (5): ARPIN DDAH1 KIAA1549 MVK NOP56
Column: mmc3.xlsx-Gene_Overlap_Across_Studies-Unnamed_914

Genes (5): AGPAT5 ARV1 BIN3 CRIP1 NCBP1
Column: mmc3.xlsx-Gene_Overlap_Across_Studies-Unnamed_915

Genes (5): FAAH GSTM3 LHPP PPP3R1 RAD21
Column: mmc3.xlsx-Gene_Overlap_Across_Studies-Unnamed_916

Genes (5): ARHGAP8 SEC24A SH3PXD2B TES TOR2A
Column: mmc3.xlsx-Gene_Overlap_Across_Studies-Unnamed_917

Genes (5): ABHD17A ANP32B EPS8L1 PBDC1 VARS1
Column: mmc3.xlsx-Gene_Overlap_Across_Studies-Unnamed_918

Genes (5): BZW1 C5orf22 MEN1 TMEM186 TTC21B
Column: mmc3.xlsx-Gene_Overlap_Across_Studies-Unnamed_919

Genes (5): C1orf226 IDH3B LZTFL1 MNS1 NUBP2
Column: mmc3.xlsx-Gene_Overlap_Across_Studies-Unnamed_920

Genes (5): CROT DDX24 HAUS4 ITM2B TSTD2
Column: mmc3.xlsx-Gene_Overlap_Across_Studies-Unnamed_921

Genes (5): DPCD NANS PRPF39 SFT2D3 VMA12
Column: mmc3.xlsx-Gene_Overlap_Across_Studies-Unnamed_922

Genes (5): AGTPBP1 ANXA6 CDC34 HYI ITPK1
Column: mmc3.xlsx-Gene_Overlap_Across_Studies-Unnamed_923

Genes (5): DHRS4 NDUFA9 NKX2-1 TPM3 TRPV4
Column: mmc3.xlsx-Gene_Overlap_Across_Studies-Unnamed_924

Genes (5): GPC5 MIF STRBP TMEM63B USP48
Column: mmc3.xlsx-Gene_Overlap_Across_Studies-Unnamed_925

Genes (5): AGPAT3 NDUFC2 PHF21A RNH1 STS
Column: mmc3.xlsx-Gene_Overlap_Across_Studies-Unnamed_926

Genes (5): ACOX3 ESRP1 PUS7 TIPRL TPRG1L
Column: mmc3.xlsx-Gene_Overlap_Across_Studies-Unnamed_927

Genes (5): ANXA9 CAMK2D RIPK1 TRNT1 ZNF76
Column: mmc3.xlsx-Gene_Overlap_Across_Studies-Unnamed_928

Genes (5): ATP1B1 GAA NOL7 TMEM177 TRIM32
Column: mmc3.xlsx-Gene_Overlap_Across_Studies-Unnamed_929

Genes (5): AP1M2 COPS7B IRS1 POLG2 SEC61B
Column: mmc3.xlsx-Gene_Overlap_Across_Studies-Unnamed_930

Genes (5): BCL2L11 F11R METTL26 SERP2 XRN2
Column: mmc3.xlsx-Gene_Overlap_Across_Studies-Unnamed_931

Genes (5): ACOT1 BMS1 CHCHD3 EML3 S100A9
Column: mmc3.xlsx-Gene_Overlap_Across_Studies-Unnamed_932

Genes (5): ERP44 HINFP LAMC2 UFM1 ZNF117
Column: mmc3.xlsx-Gene_Overlap_Across_Studies-Unnamed_933

Genes (5): GLMN HSD17B7 RAB3A SCARB2 TIGAR
Column: mmc3.xlsx-Gene_Overlap_Across_Studies-Unnamed_934

Genes (5): FOCAD MRPS22 PCMTD1 TRIR WIF1
Column: mmc3.xlsx-Gene_Overlap_Across_Studies-Unnamed_935

Genes (5): ABITRAM CLIC6 COPB2 MYL6 ZNF346
Column: mmc3.xlsx-Gene_Overlap_Across_Studies-Unnamed_936

Genes (5): DOHH HNMT LIX1L PI4KB TMC6
Column: mmc3.xlsx-Gene_Overlap_Across_Studies-Unnamed_937

Genes (5): MEGF6 PPP2R5C PSMD13 TMED2 ZDHHC20
Column: mmc3.xlsx-Gene_Overlap_Across_Studies-Unnamed_938

Genes (5): CERCAM EDEM1 SMAP1 TBL3 YTHDF1
Column: mmc3.xlsx-Gene_Overlap_Across_Studies-Unnamed_940

Genes (5): CHUK NCLN SNRNP35 TRAPPC9 VSNL1
Column: mmc3.xlsx-Gene_Overlap_Across_Studies-Unnamed_941

Genes (5): ANTXR2 FHL3 MGLL RNF20 TUSC3
Column: mmc3.xlsx-Gene_Overlap_Across_Studies-Unnamed_942

Genes (5): ATP5ME DECR1 LRRC20 OGT TNRC6B
Column: mmc3.xlsx-Gene_Overlap_Across_Studies-Unnamed_943

Genes (5): C15orf40 NDUFB10 RECQL SLC11A2 ZFHX2
Column: mmc3.xlsx-Gene_Overlap_Across_Studies-Unnamed_944

Genes (5): ARHGEF35 GALNT10 GNA11 PLA2G15 RAB1A
Column: mmc3.xlsx-Gene_Overlap_Across_Studies-Unnamed_945

Genes (5): ATP1B3 CDC50A CTIF HDHD5 RPS13
Column: mmc3.xlsx-Gene_Overlap_Across_Studies-Unnamed_946

Genes (5): L3MBTL2 SMC2 STEEP1 UBE3C ZBTB11
Column: mmc3.xlsx-Gene_Overlap_Across_Studies-Unnamed_947

Genes (5): CEP41 HAGH HPS6 RAB4A ST7
Column: mmc3.xlsx-Gene_Overlap_Across_Studies-Unnamed_948

Genes (5): CBR4 DRG2 LAPTM4A MRPL45 PLS1
Column: mmc3.xlsx-Gene_Overlap_Across_Studies-Unnamed_949

Genes (5): AGPAT1 GABPB1 JUND LAMB1 PEX6
Column: mmc3.xlsx-Gene_Overlap_Across_Studies-Unnamed_950

Genes (5): CCNT1 CPSF2 DFFB IGSF3 MEGF9
Column: mmc3.xlsx-Gene_Overlap_Across_Studies-Unnamed_951

Genes (5): CYB5D2 FKBP4 MFN2 STRN3 TMEM263
Column: mmc3.xlsx-Gene_Overlap_Across_Studies-Unnamed_952

Genes (5): BYSL CMPK2 COA4 EEF1B2 NRBF2
Column: mmc3.xlsx-Gene_Overlap_Across_Studies-Unnamed_953

Genes (5): D2HGDH FAM107B RIC8A TCEA2 YIPF6
Column: mmc3.xlsx-Gene_Overlap_Across_Studies-Unnamed_954

Genes (5): ATP6V1E2 DLD ELP1 ELP5 TPD52L1
Column: mmc3.xlsx-Gene_Overlap_Across_Studies-Unnamed_955

Genes (5): CIRSR MEN1 RNF8 TYK2 U2SURP
Column: mmc3.xlsx-Gene_Overlap_Across_Studies-Unnamed_956

Genes (5): AXL DCTN4 POLR2D PSMB10 RPUSD1
Column: mmc3.xlsx-Gene_Overlap_Across_Studies-Unnamed_957

Genes (5): BRAT1 CRAT LAMA1 SLC49A4 TMOD3
Column: mmc3.xlsx-Gene_Overlap_Across_Studies-Unnamed_958

Genes (5): CZIB GAS6 LEO1 PHF14 SEC61G
Column: mmc3.xlsx-Gene_Overlap_Across_Studies-Unnamed_959

Genes (5): HMGN3 MTF2 PLOD2 SH2B1 XIAP
Column: mmc3.xlsx-Gene_Overlap_Across_Studies-Unnamed_961

Genes (5): AIFM2 CUL2 MRPL4 SNX30 ZNF101
Column: mmc3.xlsx-Gene_Overlap_Across_Studies-Unnamed_962

Genes (5): DHRS2 FXR2 PRR36 RARS2 SPATA20
Column: mmc3.xlsx-Gene_Overlap_Across_Studies-Unnamed_963

Genes (5): ALDH3B1 CCDC85C PLSCR1 PRDM15 PRDX3
Column: mmc3.xlsx-Gene_Overlap_Across_Studies-Unnamed_964

Genes (5): DOP1B FBXL18 GASK1B MCUB MRPS10
Column: mmc3.xlsx-Gene_Overlap_Across_Studies-Unnamed_965

Genes (5): HERC4 IFT57 ITGB1 MPPE1 SQLE
Column: mmc3.xlsx-Gene_Overlap_Across_Studies-Unnamed_966

Genes (5): ABHD14A MOB1A POLR3B RAD23B SHPK
Column: mmc3.xlsx-Gene_Overlap_Across_Studies-Unnamed_967

Genes (5): BLOC1S4 FPGS MOB4 UPF3B ZNF526
Column: mmc3.xlsx-Gene_Overlap_Across_Studies-Unnamed_968

Genes (5): DDHD2 NAMPT RPE TOR1B ZNF652
Column: mmc3.xlsx-Gene_Overlap_Across_Studies-Unnamed_969

Genes (5): ENTPD7 HOMER1 HSPD1 MED17 PHC2
Column: mmc3.xlsx-Gene_Overlap_Across_Studies-Unnamed_970

Genes (5): COMMD10 MRPS30 MRPS34 NUDT4 SMAD1
Column: mmc3.xlsx-Gene_Overlap_Across_Studies-Unnamed_971

Genes (5): HLTF POLR3D PRRC2A RASA2 SZT2
Column: mmc3.xlsx-Gene_Overlap_Across_Studies-Unnamed_972

Genes (5): EIF4A1 GTF2E2 RIT1 RMDN2 SYNJ2BP
Column: mmc3.xlsx-Gene_Overlap_Across_Studies-Unnamed_973

Genes (5): ACSM3 PRAMEF10 RBM4 SEC23B WASHC4
Column: mmc3.xlsx-Gene_Overlap_Across_Studies-Unnamed_974

Genes (5): ARID3A BNIP3 CEP83 HMOX2 THOP1
Column: mmc3.xlsx-Gene_Overlap_Across_Studies-Unnamed_975

Genes (5): ABCB7 MEMO1 SNF8 STK26 ZKSCAN4
Column: mmc3.xlsx-Gene_Overlap_Across_Studies-Unnamed_976

Genes (5): NET1 PIGS PITPNA PPP4R2 TACSTD2
Column: mmc3.xlsx-Gene_Overlap_Across_Studies-Unnamed_977

Genes (5): DNAJC8 LAMB3 MRPL35 MYF6 SGTA
Column: mmc3.xlsx-Gene_Overlap_Across_Studies-Unnamed_978

Genes (5): CHLSN CNPY3 KDM6A PDZD11 PIGBOS1
Column: mmc3.xlsx-Gene_Overlap_Across_Studies-Unnamed_979

Genes (5): SCNN1A SF3B1 TOR1B WARS2 XPA
Column: mmc3.xlsx-Gene_Overlap_Across_Studies-Unnamed_980

Genes (5): CBL CCSER1 LMNB2 PRTFDC1 SFXN3
Column: mmc3.xlsx-Gene_Overlap_Across_Studies-Unnamed_981

Genes (5): DMD FAM120B PHB2 POLR2A PREPL
Column: mmc3.xlsx-Gene_Overlap_Across_Studies-Unnamed_982

Genes (5): NCBP3 PLPP1 PPFIBP2 RPS14 TATDN3
Column: mmc3.xlsx-Gene_Overlap_Across_Studies-Unnamed_983

Genes (5): ARID2 CDV3 ITFG1 ORMDL1 PPP2R5D
Column: mmc3.xlsx-Gene_Overlap_Across_Studies-Unnamed_984

Genes (5): ESYT3 GBA1 GSTA4 GTPBP6 PFN2
Column: mmc3.xlsx-Gene_Overlap_Across_Studies-Unnamed_985

Genes (5): NBEAL2 NEURL4 QPCTL SMIM29 SNX5
Column: mmc3.xlsx-Gene_Overlap_Across_Studies-Unnamed_986

Genes (5): ADAM9 ATG2A TCAF1 TCOF1 VPS25
Column: mmc3.xlsx-Gene_Overlap_Across_Studies-Unnamed_987

Genes (5): CIB1 EIF2A EMC3 ERAP2 TAMM41
Column: mmc3.xlsx-Gene_Overlap_Across_Studies-Unnamed_989

Genes (5): NOTCH1 PAK1 SLC44A2 SUMO2 TIMM13
Column: mmc3.xlsx-Gene_Overlap_Across_Studies-Unnamed_990

Genes (5): FAM114A2 MMGT1 MRPL2 OVOL2 THG1L
Column: mmc3.xlsx-Gene_Overlap_Across_Studies-Unnamed_991

Genes (5): BIRC6 DMD PCCA VPS45 ZCCHC3
Column: mmc3.xlsx-Gene_Overlap_Across_Studies-Unnamed_992

Genes (5): ALG9 ITPR1 MRPL40 PHYKPL SMNDC1
Column: mmc3.xlsx-Gene_Overlap_Across_Studies-Unnamed_993

Genes (5): AP1S1 LSM7 NOL4L RPP14 SLC30A9
Column: mmc3.xlsx-Gene_Overlap_Across_Studies-Unnamed_994

Genes (5): ALS2 KIF5B MBOAT2 VTI1A XPA
Column: mmc3.xlsx-Gene_Overlap_Across_Studies-Unnamed_995

Genes (5): ARHGDIB CDK5RAP3 CHPF2 NCKIPSD TTC27
Column: mmc3.xlsx-Gene_Overlap_Across_Studies-Unnamed_996

Genes (5): KCTD1 MYO9A NUDT2 PRRC2C UBXN6
Column: mmc3.xlsx-Gene_Overlap_Across_Studies-Unnamed_997

Genes (5): ADHFE1 MAN1A1 RABIF SEL1L SLC25A10
Column: mmc3.xlsx-Gene_Overlap_Across_Studies-Unnamed_998

Genes (5): ACSS1 ARL6IP5 GGCT MME ZNF263
Column: mmc3.xlsx-Gene_Overlap_Across_Studies-Unnamed_999

Genes (5): DHX35 GPHRB MIEN1 NUP62 RRBP1
Column: mmc3.xlsx-Gene_Overlap_Across_Studies-Unnamed_1000

Genes (5): ARID3B CARD10 SLPI SRP9 UBA3
Column: mmc3.xlsx-Gene_Overlap_Across_Studies-Unnamed_1001

Genes (5): CRLF3 ENY2 GALT RNF141 SEPTIN8
Column: mmc3.xlsx-Gene_Overlap_Across_Studies-Unnamed_1002

Genes (5): DSTN LIAS RNF114 SPIDR TPMT
Column: mmc3.xlsx-Gene_Overlap_Across_Studies-Unnamed_1003

Genes (5): APAF1 ERC1 GTF2IRD1 MAP4K2 SULT1A4
Column: mmc3.xlsx-Gene_Overlap_Across_Studies-Unnamed_1004

Genes (5): ACVR1 MLLT3 NUDCD1 SAAL1 WASHC5
Column: mmc3.xlsx-Gene_Overlap_Across_Studies-Unnamed_1005

Genes (5): AFTPH CCN2 HSD17B7 SNRPB2 YTHDC2
Column: mmc3.xlsx-Gene_Overlap_Across_Studies-Unnamed_1006

Genes (5): ATP5F1B DPM3 EMC2 MOB1A PTGR3
Column: mmc3.xlsx-Gene_Overlap_Across_Studies-Unnamed_1007

Genes (5): EIF3E MRPL1 RIPK4 SWSAP1 UBE4A
Column: mmc3.xlsx-Gene_Overlap_Across_Studies-Unnamed_1008

Genes (5): ERBIN GNE SF3A2 SNX16 TUSC1
Column: mmc3.xlsx-Gene_Overlap_Across_Studies-Unnamed_1009

Genes (5): PDLIM1 PLPP3 PSMC2 SNRPA SPAST
Column: mmc3.xlsx-Gene_Overlap_Across_Studies-Unnamed_1010

Genes (5): ABCB10 ATP13A2 CC2D1A CPTP IGBP1
Column: mmc3.xlsx-Gene_Overlap_Across_Studies-Unnamed_1011

Genes (5): BORCS6 LTBP3 PRDX6 SRP19 TSC22D2
Column: mmc3.xlsx-Gene_Overlap_Across_Studies-Unnamed_1012

Genes (5): B4GALNT3 RFX1 SLC44A2 SNW1 TRAPPC12
Column: mmc3.xlsx-Gene_Overlap_Across_Studies-Unnamed_1013

Genes (5): DMAP1 DNAJC2 RRAGB SPTBN4 UBE2D2
Column: mmc3.xlsx-Gene_Overlap_Across_Studies-Unnamed_1014

Genes (5): ENTPD5 KIF16B MRPL47 SLIRP ZNF765
Column: mmc3.xlsx-Gene_Overlap_Across_Studies-Unnamed_1015

Genes (5): MOCS3 NUB1 PDCD7 RRAGB SPTLC2
Column: mmc3.xlsx-Gene_Overlap_Across_Studies-Unnamed_1016

Genes (5): MISP PMPCB POTEE PSTPIP2 SLC67A2
Column: mmc3.xlsx-Gene_Overlap_Across_Studies-Unnamed_1017

Genes (5): ARHGAP28 BDH2 COPS7B RAB18 ZNF335
Column: mmc3.xlsx-Gene_Overlap_Across_Studies-Unnamed_1018

Genes (5): AHSA1 LYN PCSK9 RAB31 ZNF45
Column: mmc3.xlsx-Gene_Overlap_Across_Studies-Unnamed_1019

Genes (5): BCR ERCC4 RAB25 UBE2I ZNF808
Column: mmc3.xlsx-Gene_Overlap_Across_Studies-Unnamed_1020

Genes (5): BOD1 C11orf52 ESF1 NOS3 REL
Column: mmc3.xlsx-Gene_Overlap_Across_Studies-Unnamed_1021

Genes (5): P2RX4 PNPLA8 SYPL1 UQCC1 YME1L1
Column: mmc3.xlsx-Gene_Overlap_Across_Studies-Unnamed_1022

Genes (5): GNB1L ITPK1 NEDD4 PPP2CA RPAP2
Column: mmc3.xlsx-Gene_Overlap_Across_Studies-Unnamed_1023

Genes (5): GSTZ1 MED20 PLEKHA3 SAMD1 YEATS4
Column: mmc3.xlsx-Gene_Overlap_Across_Studies-Unnamed_1024

Genes (5): CMTM4 CSNK1A1 CYB561D2 NFYB VPS37C
Column: mmc3.xlsx-Gene_Overlap_Across_Studies-Unnamed_1025

Genes (5): ACSF3 COL4A2 EIF5A PDRG1 PRIM1
Column: mmc3.xlsx-Gene_Overlap_Across_Studies-Unnamed_1026

Genes (5): CEP192 CHM KNTC1 PSMB1 ZNF77
Column: mmc3.xlsx-Gene_Overlap_Across_Studies-Unnamed_1027

Genes (5): AP3D1 ATP6V0D2 KATNAL2 MYO1D UBE2D1
Column: mmc3.xlsx-Gene_Overlap_Across_Studies-Unnamed_1028

Genes (5): AGR3 ANKRD11 ARHGAP10 PGK1 TBPL1
Column: mmc3.xlsx-Gene_Overlap_Across_Studies-Unnamed_1029

Genes (5): GOLM2 GSS PTPRE RFT1 UBQLN4
Column: mmc3.xlsx-Gene_Overlap_Across_Studies-Unnamed_1030

Genes (5): CACYBP FPGT HLA-C PAX9 STX16
Column: mmc3.xlsx-Gene_Overlap_Across_Studies-Unnamed_1031

Genes (5): ACSS2 DIP2C GTF2H1 NAA16 SPDL1
Column: mmc3.xlsx-Gene_Overlap_Across_Studies-Unnamed_1032

Genes (5): DCAF13 ESYT3 IPO8 MACROD1 SWAP70
Column: mmc3.xlsx-Gene_Overlap_Across_Studies-Unnamed_1033

Genes (5): GPAT4 INTS12 NAA20 PATJ POLR1C
Column: mmc3.xlsx-Gene_Overlap_Across_Studies-Unnamed_1034

Genes (5): ALG3 BCKDHB DDR1 NUDT18 XPO5
Column: mmc3.xlsx-Gene_Overlap_Across_Studies-Unnamed_1035

Genes (5): ALDH3A1 ATP6V1C1 COQ10B FEN1 ZCCHC17
Column: mmc3.xlsx-Gene_Overlap_Across_Studies-Unnamed_1036

Genes (5): ACADVL NCOA7 REEP6 WDR89 ZNF385A
Column: mmc3.xlsx-Gene_Overlap_Across_Studies-Unnamed_1037

Genes (5): COMT EVL GPATCH11 PPOX RFTN1
Column: mmc3.xlsx-Gene_Overlap_Across_Studies-Unnamed_1038

Genes (5): ENDOG GLUD2 MBNL1 NFIA SPPL2B
Column: mmc3.xlsx-Gene_Overlap_Across_Studies-Unnamed_1039

Genes (5): COPRS MRGBP MSN SDR39U1 SRPX2
Column: mmc3.xlsx-Gene_Overlap_Across_Studies-Unnamed_1040

Genes (5): DAGLB DENND1A ERCC6 FAS PSMD6
Column: mmc3.xlsx-Gene_Overlap_Across_Studies-Unnamed_1041

Paper: PMC7674017 (part 6 of 6)
